Paper: PMC5986801
Source: Rummagene, which extracts columns of genes from supplementary tables. Genes are given as human symbols even where the study used another organism, and not in the table's order.

Column: 41419_2018_720_MOESM1_ESM.docx-1-Table_S2_Primers_used_for_qPCR
Caption: days, a dose and schedule that was confirmed to be safe and effective (Figure **S1**)  Supplementary Figures and Tables
Genes (10): GAPDH CYP2D6 IL3 SLC10A1 ALB CYP1A2 IL15 AFP UGT1A1 CCL2
